Paper: PMC4664558
Gene lists read by software from the paper's tables and supplementary files (Rummagene). Names were converted to human gene symbols, whatever the organism studied; row order is not kept.

Column: CPT-98-321.nxml--Pathway
Caption: Cytochrome P450s (CYPs) are responsible for about 75% of drug metabolism,1**2**  Predicting potential of CYP‐based drug–drug interactionCYP3A4CYP2D6CYP2B6CYP2C9CYP2C19
Genes (5): CYP2B6 CYP2C19 CYP2C9 CYP2D6 CYP3A4
